Paper: PMC7668614 (part 7 of 7)
Gene lists read by software from the paper's tables and supplementary files (Rummagene). Names were converted to human gene symbols, whatever the organism studied; row order is not kept.

Column: pone.0242384.s064.xlsx-S7-Br-435-to-1oT-435_Up_DN-Gene_Symbol
Caption: total of ~16000 (range: 15945–16375) for all isogeneic metastatic cell lines of which transcripts (**S7**)  Comprehensive information for transcriptomics across all metastatic cell lines including linear fold changes relative to the primary tumors.(XLSX)  Click here for additional data file
Genes (1176): A1BG A2M AAMDC ABAT ABCA13 ABCA3 ABCA5 ABCB4 ABCB5 ABCG4 ABHD18 ABLIM2 ACAD11 ACBD4 ACBD7 ACSBG2 ACSF2 ACSM3 ACTA2 ADAM11 ADAM12 ADAM28 ADAMTS6 ADAMTS9 ADARB2 ADGRB3 ADGRD1 ADGRL2 ADIRF ADM5 AFF2 AFF3 AGAP5 AGBL2 AGER AGT AIG1 AJM1 AK5 AK7 AKAP17A AKAP3 AKAP8L AKNAD1 ALDH2 ALDH8A1 ALOX5AP ALPK3 ALX3 AMIGO2 AMPD2 AMPH AMT AMY2B ANGPTL4 ANK3 ANKDD1A ANKLE1 ANKRD10 ANKRD13B ANKRD18A ANKRD24 ANKRD30B ANKRD62 ANXA2R ANXA9 AOC2 AOC3 APBA1 APBB1IP APBB3 APOA4 APOE AQP1 AQP6 AQP7 AR ARFGEF3 ARHGAP15 ARHGAP29 ARID3C ARID5A ARL17A ARMH4 ARPC4-TTLL3 ART3 ARVCF ASAP3 ASIC4 ASMTL ATAT1 ATCAY ATG14 ATG9B ATL1 ATOSB ATP2A1 ATP6V1C2 ATP6V1G2 AUH AURKC AVIL AXDND1 AZGP1 AZIN2 B3GNT9 BAALC BACE1 BAHCC1 BAIAP3 BBC3 BBOF1 BCAM BCL3 BCL6 BCO2 BEND6 BEND7 BET1L BFSP1 BICDL1 BIRC3 BMF BNIP1 BNIPL BORCS6 BORCS8-MEF2B BSN C12orf76 C1QL4 C1QTNF9B C1orf116 C2orf15 C5 CA11 CA3 CABP1 CACNA1A CACNA1E CACNA1I CACNA2D2 CACNA2D3 CACNB2 CACNB4 CALB2 CALCOCO1 CALML6 CALN1 CAMLG CAPS CARD10 CARF CASTOR1 CBARP CBLN3 CCBE1 CCDC110 CCDC122 CCDC154 CCDC159 CCDC183 CCDC191 CCDC3 CCDC30 CCDC39 CCDC80 CCNB1IP1 CCR6 CCT6B CD14 CD200 CD209 CD22 CD302 CD37 CD68 CD7 CD72 CDC42EP5 CDCP1 CDH12 CDH13 CDH4 CDHR5 CDK14 CDK20 CDK5RAP3 CDKL3 CDKN2B CDNF CEACAM1 CEBPD CELSR1 CERS1 CFAP126 CFAP210 CFAP263 CFAP298-TCP10L CFAP45 CFAP53 CFAP61 CFAP69 CFAP92 CGN CHAD CHRM2 CHST15 CHST7 CHURC1-FNTB CIART CISH CKB CLBA1 CLCNKA CLDN4 CLDND2 CLK1 CLK4 CLTRN CNBD1 CNTNAP3B COL11A2 COL13A1 COL1A1 COL22A1 COL25A1 COL4A5 COL5A2 COL6A3 COL7A1 COL9A1 COL9A2 COL9A3 COX6B2 CPA4 CPA6 CPVL CRACR2B CREB5 CREBRF CREBZF CRLF2 CRTC2 CRX CRYAB CRYGS CSAD CTSO CTU1 CTU2 CUL7 CXCL11 CXCL8 CXXC4 CXorf51A CXorf51B CYBRD1 CYP2D7 CYP2S1 CYP2U1 CYP39A1 CYP4V2 DBP DCAF8L1 DCAF8L2 DCC DDAH2 DDIT3 DDX17 DENND1C DENND2D DEPP1 DHX34 DIRAS2 DKKL1 DLG2 DLG4 DLGAP1 DLX5 DMC1 DMD DMPK DMRT1 DNAH1 DNAH17 DNAH5 DNAH7 DNAH9 DNAI1 DNAJB4 DNHD1 DNM1 DOC2A DPPA4 DPYD DPYSL3 DSC3 DSE DUSP8 DYRK2 EBLN2 EDA2R EEF1AKMT3 EEIG1 EFCAB12 EFCAB13 EID2B ELMO3 EME2 ENDOU ENGASE ENHO ENKUR ENPP1 ENTREP2 EPCIP EPHA10 EPHA4 EPHB2 EPS8L2 ERBB4 ERICH2 ERN1 ERVW-1 EVL EXOC3L1 EXPH5 EYA1 EYS EZH1 F10 FAHD2B FAM110B FAM151B FAM171A2 FAM186B FAM187A FAM193B FAM216B FAM227A FAM228A FAM229B FAM234A FAM89B FAM90A26 FAXDC2 FBLIM1 FBLN2 FBN2 FBRSL1 FBXL13 FBXL8 FBXO10 FBXO31 FBXO36 FBXO44 FBXO48 FCGR2A FCGR2C FCGRT FCHO1 FCRL3 FCRLA FES FGF11 FGF13 FGF14 FGF5 FHIP1A FHIT FHL1 FILIP1 FLNC FN3K FNDC8 FOLH1 FOXO4 FRAT1 FRG2B FRG2C FRS3 FRY FXYD1 FXYD6 GAB3 GABBR1 GAD1 GADD45B GAGE2D GALNT17 GATA6 GBP5 GCHFR GCNT3 GCSAM GCSAML GDF1 GDF15 GDPD3 GEMIN8 GET1-SH3BGR GGA3 GGT1 GID4 GIPR GIT1 GJC3 GLB1L2 GLB1L3 GLI1 GLIPR1L2 GLIS2 GLT1D1 GLYAT GNAI1 GNB1L GNRH1 GOLGA6L10 GOLGA8A GOLGA8N GOLGA8R GP1BA GPC2 GPC4 GPIHBP1 GPR132 GPR35 GPR62 GRAMD1B GRAP2 GRB14 GSDMB GSG1 GSTM2 GUCA1B GVQW3 H1-2 H2AC18 H2AC19 H2AC25 H2AC6 H2BC12 H2BC21 H2BC5 H2BC9 H3-7 H3C13 H4C11 H4C14 H4C15 HBE1 HES7 HFM1 HINFP HLA-DQA1 HLA-DRB3 HLF HLX HOXB5 HOXB6 HOXB8 HOXC13 HSD17B6 HSF2BP HSF4 HSPB7 HTR1F IAPP ICAM5 IFFO1 IFITM10 IFRD1 IFT20 IFT27 IFTAP IGF2 IGFBP5 IGIP IGSF9 IL11RA IL12RB2 IL13RA2 IL15 IL17RB IL18BP IL23A IL23R IL32 ING4 INHA INHBA INO80B INTS6L IRAK2 ISL1 ISYNA1 ITGA1 ITGA10 ITGA7 ITGBL1 ITPKA ITPKC JAK3 JAKMIP2 JAKMIP3 JMY JPH2 JPH4 KANK3 KAZN KCNC3 KCND1 KCNE1 KCNG1 KCNIP3 KCNJ11 KCNJ14 KCNJ5 KCP KCTD16 KDM6B KEL KHDC4 KIAA1671 KIF27 KIFC2 KIRREL3 KLF16 KLF8 KLHL28 KLHL29 KLHL3 KLHL38 KLHL41 KREMEN2 KRT15 KRT8 KRTAP19-1 L1CAM L3MBTL1 LAMA3 LAMA5 LAMB1 LAMB2 LAMB3 LAMC3 LAPTM5 LCA5 LDB2 LEAP2 LEMD1 LENG8 LENG9 LEPR LETMD1 LGI4 LHFPL3 LIAS LIMCH1 LMCD1 LMLN LMO2 LMTK3 LOC100288966 LOC110384692 LOC391322 LOC728392 LRAT LRATD2 LRCH2 LRG1 LRP4 LRRC73 LRRTM4 LSMEM1 LTBP3 LTBP4 LUC7L3 LUM LURAP1 LUZP4 LY6K LY75 LYRM9 LYZ MACROD2 MAFB MAFK MAGEA2 MAGEB18 MAGEC1 MAGEC2 MAGI1 MAGI3 MAMSTR MAN1C1 MAP3K12 MAP3K14 MAPK13 MAPK8IP2 MAPK8IP3 MARK4 MASP1 MASP2 MAST4 MCF2L MECOM MEF2D METAP1D METTL25B MEX3A MGAM2 MGAT3 MGAT4C MIB2 MIDN MIF4GD MINAR1 MISP3 MMP24-AS1-EDEM2 MMP3 MNT MPL MPP7 MPST MRNIP MS4A4E MSR1 MST1 MSTN MTMR11 MTTP MTURN MUC15 MUC20 MUSTN1 MYADML2 MYCN MYH11 MYH7B MYLK2 MYO15B MYO1F MYOM1 MYT1 NAALADL2 NABP1 NAPB NAT16 NAT9 NATD1 NCR3LG1 NEB NEK8 NEK9 NFKB2 NFKBIL1 NHLH1 NLGN3 NLRP1 NME3 NOL4L NOS3 NOTCH1 NOX4 NOX5 NPEPL1 NPIPB15 NR1D1 NR2F1 NR3C2 NR6A1 NRBP2 NRCAM NRIP2 NRL NSG1 NT5M NTN4 NUAK2 NUDT10 NUDT16 NUDT17 NUTM2A NXN OC90 ODAD1 ODAD3 ODAD4 OGDHL OLFML2B OPN3 OR4A16 OR7A5 OSBP2 OSBPL7 OTUD3 OTUD7A OXLD1 P2RX7 P2RY4 PABPN1 PAIP2B PARD3B PBXIP1 PCDH12 PCDH17 PCDHA3 PCDHA7 PCDHGA10 PCDHGA5 PCDHGA6 PCDHGB3 PCDHGC4 PCDHGC5 PCED1B PCGF2 PCLO PCNX2 PCSK1 PCSK4 PCYOX1L PDE1A PDE1C PDE5A PDE6G PDK2 PDPN PELI2 PER1 PER2 PEX5L PEX6 PFN4 PGM5 PHETA1 PHF1 PHF24 PHLDB2 PHLDB3 PHOSPHO2-KLHL23 PIERCE1 PIK3CD PIK3IP1 PIPOX PITPNM3 PIWIL1 PJVK PLA2G4A PLA2G4B PLA2G4C PLAG1 PLAU PLCXD2 PLCXD3 PLEKHA7 PLEKHH3 PLK5 PLLP PLSCR4 PMEL PMFBP1 PNCK PNPLA2 PNPLA3 PODXL POFUT2 POLG2 POLL POLM POM121L2 POTEF POTEH POTEM POU2F2 POU5F1B PP2D1 PPARGC1A PPDPFL PPFIA2 PPFIA3 PPIAL4G PPM1J PPM1M PPP1R18 PPP1R3F PPP2R2B PRDM12 PRDM7 PRDM9 PRDX1 PRG2 PRKAB2 PRKCG PRLR PROB1 PRODH PROP1 PROX1 PRR36 PRRT1 PRRT2 PRSS33 PRX PSD PSG2 PSG7 PSPN PSTPIP2 PTCHD4 PTK6 PTPRN2 PTPRZ1 PYDC5 QPRT QRFPR R3HDM4 RAB26 RAB33A RABL2A RALGPS1 RARB RASA4 RASA4B RASGRP1 RASSF1 RBM15 RBM44 RBMS3 RBPMS2 RCAN1 RCOR2 REC8 REEP6 RELB RELN REM2 REPS2 RFX3 RGPD6 RGS4 RGS5 RGS9 RGS9BP RHBDL1 RHD RHOXF1 RHPN1 RIMBP2 RNF152 RNF169 RNF39 RNLS ROBO2 ROM1 RORA RORC RRAS RRAS2 RSRP1 RTBDN RYR2 SAMD11 SAMD12 SAMD5 SAP25 SAT1 SAXO2 SBK1 SBSN SCARF2 SCG2 SCO2 SDCBP2 SDHAF4 SEC14L4 SEC31B SEMA3B SEMA6B SERINC2 SERPINA3 SERPINF1 SERPINI1 SETDB1 SGK2 SGMS2 SH2B1 SH2D3C SH3BGRL2 SH3YL1 SHANK1 SHANK2 SHB SHC3 SIAE SIDT2 SIGLEC6 SLAMF9 SLC11A1 SLC12A5 SLC13A3 SLC16A6 SLC17A7 SLC24A4 SLC25A27 SLC25A29 SLC25A42 SLC27A1 SLC2A4 SLC2A8 SLC4A8 SLC8A1 SLC8A2 SLC9A4 SLC9A9 SLC9B1 SLITRK4 SLITRK5 SMIM1 SMPDL3B SNCAIP SNTG1 SNX32 SOCS3 SOCS7 SOFU1 SOHLH2 SORCS1 SORL1 SOX2 SPAG8 SPATA17 SPATA25 SPATA2L SPATA31A6 SPATA7 SPDYE1 SPDYE17 SPDYE2 SPOCD1 SPRY3 SPSB2 SPSB3 SPTLC3 SRCIN1 SRD5A2 SRGAP3 SSPN STON1-GTF2A1L STRC STX1B STYXL1 SULF1 SULT1A2 SYNC SYNGAP1 SYNGR1 SYNGR2 SYP SYT11 SYT13 SYT2 SYT3 TAF12 TAF1D TAFA2 TAGLN TBC1D3 TBC1D3F TBC1D3G TBC1D3L TBKBP1 TBX19 TBX6 TCEA2 TCERG1L TCN1 TCP11 TDO2 TEF TENM2 TFPI TGFB2 TGM5 THAP2 THBS3 THEMIS2 THRA THSD7A THSD7B THY1 TIGD1 TJP3 TLCD2 TLCD5 TLE4 TM6SF1 TM7SF2 TMC3 TMC6 TMCC2 TMEM132A TMEM132B TMEM132D TMEM144 TMEM170B TMEM178A TMEM178B TMEM216 TMEM217 TMEM233 TMEM259 TMEM273 TMEM81 TMPRSS15 TMPRSS5 TMUB1 TNFRSF10C TNFRSF11A TNFRSF25 TOB2 TOR4A TP53TG3F TP63 TPK1 TPRN TPTE TPTEP2-CSNK1E TRAPPC6A TRIAP1 TRIM4 TRIM41 TRIM46 TRIM48 TRIM52 TRIM55 TRIM66 TRMT61A TRMT9B TRPC1 TRPM6 TRPV1 TRPV5 TRPV6 TSC22D3 TSHZ2 TSHZ3 TSLP TSPAN12 TSPAN5 TSPAN7 TSPEAR TSPYL4 TSSK3 TTC14 TTC9C TTLL1 TTPA TUBA3E TUBB8B TUBGCP6 U2AF1L4 UBAP1L UCN UPK3B URGCP-MRPS24 USP2 USP21 UTS2R VAMP1 VAMP2 VCPKMT VCX VEGFD VMAC VN1R2 VNN1 VSIG8 VWA5B2 WASF3 WBP1 WDR31 WDR5B WDR88 WDR97 WHR1 WHRN WNK4 WNT7B WSCD2 WWOX XPNPEP3 YPEL1 YPEL2 YPEL3 YPEL4 ZBTB20 ZBTB43 ZBTB48 ZBTB5 ZC3H12B ZC4H2 ZDHHC11 ZDHHC11B ZDHHC15 ZFC3H1 ZFP36 ZFPM1 ZFPM2 ZHX1-C8orf76 ZKSCAN3 ZKSCAN4 ZMYND10 ZNF121 ZNF134 ZNF19 ZNF197 ZNF2 ZNF213 ZNF22 ZNF264 ZNF3 ZNF34 ZNF383 ZNF385D ZNF397 ZNF417 ZNF420 ZNF443 ZNF444 ZNF454 ZNF460 ZNF471 ZNF486 ZNF492 ZNF493 ZNF506 ZNF512B ZNF528 ZNF549 ZNF550 ZNF551 ZNF567 ZNF57 ZNF573 ZNF581 ZNF585A ZNF586 ZNF587 ZNF608 ZNF615 ZNF669 ZNF675 ZNF692 ZNF71 ZNF736 ZNF737 ZNF761 ZNF765-ZNF761 ZNF771 ZNF773 ZNF776 ZNF799 ZNF80 ZNF804A ZNF805 ZNF814 ZNF836 ZNF843 ZNF845 ZNF850 ZNF852 ZNF862 ZNF91 ZSCAN31 ZSWIM4

Column: pone.0242384.s064.xlsx-S7-Br-435-to-1oT-435_Up_DN-Gene_Symbol_1
Genes (536): AARS2 ABCA1 ABCB10 ABHD3 ABRACL ACAN ACKR4 ACOT11 ACOX2 ACOX3 ACP3 ACSL5 ADCK1 ADGRL3 ADM ADPGK AK4 AKAP7 AKR1B10 AKR1C2 AKR1C3 AMMECR1 ANGPTL1 ANKRD37 ANKRD6 ANKRD61 ANLN ANO10 ANO3 ANXA1 ANXA2 AP1S3 APCDD1L APOL6 ARHGAP10 ARLN ARSB ASB2 ASB9 ASCC3 ASL ASPM ASPRV1 ATAD2 ATP6V0D2 ATP9A AVEN AXL B3GLCT B4GALT6 BAGE5 BCL2A1 BCLAF1 BDNF BLOC1S4 BNIP3 BNIP3L BORCS7 BRCC3 BRMS1L BUB1B C2CD2 C8orf88 CA9 CALM1 CAPG CARD16 CARD6 CASD1 CASP1 CASP6 CCDC188 CCDC69 CCDC71 CCL28 CCN1 CCN2 CCN4 CCNJL CCNYL1 CCT5 CD109 CD300C CD4 CDC45 CDC6 CDK2AP1 CECR2 CEMIP CENPI CENPM CENPS CENPU CEP15 CEP72 CEP76 CFAP119 CGAS CHAF1B CHL1 CHMP3 CHRNA5 CHRNA6 CISD2 CLDN23 CLN6 CLSPN CMPK2 COL19A1 COMMD4 COMMD7 COMMD8 COQ2 COQ3 COQ7 CPLANE1 CPN1 CREM CRMP1 CSE1L CST1 CSTA CTAGE6 CTCFL CTHRC1 CTSS CTSV CTTNBP2 CUBN DCK DCPH1 DDX60 DENND1B DGKG DGKI DHFR DHX35 DIPK1A DIPK2A DNAJC22 DOCK7 DOK3 DPP3 DSN1 DSTN DTD1 DTL DTWD2 DUSP2 ECT2L EDARADD EDEM1 EFCAB11 EGLN1 EGR1 EGR2 EGR3 EIF2AK2 ELAC1 ELMO1 EMP1 EPDR1 EPHB1 ERAP2 ERCC6L ERFE ESR1 ESRP1 EXOSC8 EYA4 F2RL2 F3 FAIM FAM107B FAM111B FAM124B FAM180A FAM184A FANCB FANCI FAP FASTKD3 FAXC FECH FEZ2 FHDC1 FOS FOXO6 FRZB FST FUNDC1 GALNT12 GALNT15 GALNT7 GBE1 GBP3 GFPT2 GHR GINS1 GINS2 GINS4 GLDC GPD2 GPR39 GPR75 GPR75-ASB3 GPRASP3 GRIN2A GRM6 GRTP1 GSTCD GTF3C6 H2AC14 H2AZ1 HAS2 HAT1 HES1 HFE HMGB1 HMGB3 HMGN2 HNRNPA1 HOMER1 HOXD1 HPSE HRCT1 HSP90AA1 HYLS1 IAH1 IDE IDH1 IER3 IFIT5 IFT70A IGDCC4 IKBIP IKBKE IL16 IL2RB ING2 INO80C IQGAP2 ITGB8 ITIH5 KCNMB3 KCNQ5 KHDC1L KIAA1614 KIF11 KIF14 KIF5C KLF4 KLF5 KLHL23 KRT27 KRT75 LANCL2 LCA5L LCE2A LCMT2 LDHA LIN9 LMO1 LNPK LPAR4 LRRC40 LYSMD2 MAGEA11 MAGEE1 MAGOHB MANEA MAP4K1 MCM10 MCM5 MCM6 MCTP2 MDFIC MELK MESD METTL15 MFSD1 MLLT11 MMP8 MND1 MPHOSPH6 MPPED2 MPZL3 MRPL13 MRPL39 MTBP MTFMT MTMR12 MTSS1 MX1 MX2 MYB MYBL2 MYLK3 MYOF N4BP2 NAP1L3 NCAPG2 NCAPH NCKAP5 NDC80 NEIL3 NEK10 NEK3 NEMP2 NFATC2 NIPAL4 NIPSNAP3A NKD1 NMI NPIPA3 NPIPB13 NPTN NRAS NRG4 NTM NUDT15 NUDT18 NXT2 OAS2 OBI1 OIP5 OLFML3 OR2A14 ORC6 OSTN OTOP1 OTULINL OXCT1 P4HA1 PARPBP PARVA PAX6 PBK PCDHA6 PCDHGA9 PCDHGB4 PCLAF PCNA PDE3B PDK1 PEX3 PGAM1 PGBD3 PGK1 PHACTR3 PHTF1 PIWIL2 PIWIL4 PKD2 PLK4 PLXNC1 PMP2 POF1B POGLUT3 POLA1 POLA2 POLD3 POLE2 POLQ POLR3B PPFIA4 PPP1R9A PRAG1 PRIM2 PRIMA1 PRKAR1B PRNP PRRX1 PSAT1 PSKH1 PSMD14 PTGS1 PUS7 PUS7L RAB7B RAD51 RAD51AP1 RALGPS2 RAP2A RBL1 RBM3 RFC5 RGPD8 RHOB RIMS3 RMDN2 RMI1 RND3 RNF103-CHMP3 RP2 RPA3 RRM1 RTL8B RTN4R S100A3 S100A4 SAMD9 SAMD9L SANBR SCHIP1 SCML4 SCN11A SCN8A SEMA3A SEMA6D SERF1A SETDB2-PHF11 SETMAR SGK1 SGO2 SGPP2 SHCBP1 SHISAL1 SHLD1 SHROOM2 SIK1 SIRPA SKP2 SLAMF1 SLC18A1 SLC24A2 SLC24A5 SLC25A21 SLC25A24 SLC26A4 SLC2A1 SLC35D1 SLC38A6 SLC44A5 SMAGP SMARCA1 SMC2 SMIM31 SMO SMYD2 SNAI2 SNN SNRPB2 SNX25 SNX9 SORBS2 SOWAHC SPAG1 SPARCL1 SPATA9 SPATS1 SPC25 SPRYD7 SRBD1 SRSF3 SRSF6 SSX1 SSX4B SSX7 ST6GALNAC3 STAG1 STEAP1 STEAP1B STRADB SWSAP1 SYTL2 TADA2A TBC1D3K TCAF2 TCF19 TDRD7 TDRD9 TENT5D TEX30 TFF2 TFF3 TFRC THBS1 TIPARP TLCD3A TLR3 TLR4 TM4SF19 TMED6 TMEM106A TMEM218 TMEM237 TMEM45A TMEM67 TMEM98 TMPO TNFAIP6 TNFAIP8 TNS1 TPH1 TPM1 TRANK1 TRIM2 TRIM22 TRIM59 TRIP13 TRPV3 TSGA13 TSLIG3B TSPAN10 TSPAN15 TUBA1B TUBB6 TXNDC9 TYMS TYRP1 UBE2Q2 UBQLNL ULBP3 UNC13C USP18 VEPH1 VLDLR VRK1 WNT10B XAF1 XXYLT1 YAF2 ZC3H11B ZFP37 ZFYVE16 ZNF107 ZNF165 ZNF185 ZNF311 ZNF614 ZNF827 ZNF860 ZNG1F ZWILCH ZXDA
